Paper: PMC11550612
Source: Rummagene, which extracts columns of genes from supplementary tables. Genes are given as human symbols even where the study used another organism, and not in the table's order.

Column: main.nxml-Table_1-Protein
Genes (5): AGO2, ALKBH5, EWSR1, LIN28B, RBM10

Column: mmc2.xlsx-Sheet1-Table_S2_VEGFA-VEGFR2_signaling_pathway_gene_list; mmc2.xlsx-Sheet1-Unnamed_2
Genes (22): ACTG1, BCL2L1, CAPZB, EIF4G2, GAPDH, MAP2K3, MYH9, NAP1L1, NUCLEOLIN, PABPC1, PFN1, PTMA, RACK1, RPL13A, RPL26, RPLP2, RPS11, SH3BGRL3, SIAH2, SOD2, TMSB10, TPM3
